Paper: PMC6831525
Gene lists read by software from the paper's tables and supplementary files (Rummagene). Names were converted to human gene symbols, whatever the organism studied; row order is not kept.

Column: Data_Sheet_1.docx-1-Primer
Caption: according to the large yellow croaker genomic sequence and the predicted sequence of LcTRIF (**Supplementary Table 1**)  Click here for additional data file
Genes (6): DGAT2, FAS, IRF3, SCD, SREBF1, TICAM1
